Paper: PMC10197202
Source: Rummagene, which extracts columns of genes from supplementary tables. Genes are given as human symbols even where the study used another organism, and not in the table's order.

Column: dmd.122.001008.nxml--Unnamed_0
Caption: and chemosensitivities (Ho et al., 2018; Jilek et al., 2019; Li et al., 2021) (**Table 2**)  Modulation of ADME gene expression as well as drug metabolism and transport by recombinant RNA agentsCYP3A4ABCC1ABCC4ABCG2ABCC5ABCC4
Genes (13): CYP11B1, CYP11B2, CYP17A1, CYP19A1, CYP2B6, CYP2C8, CYP2C9, CYP2D6, CYP2E1, CYP3A4, CYP3A7, CYP51A1, CYP8B1

Column: dmd.122.001008.nxml--Unnamed_1
Genes (5): ABCC1, ABCC4, ABCC5, ABCG2, CYP3A4
